Paper: PMC9995463
Source: Rummagene, which extracts columns of genes from supplementary tables. Genes are given as human symbols even where the study used another organism, and not in the table's order.

Column: 41467_2023_36864_MOESM3_ESM.xlsx-Supplementary_Data_1a-Unnamed_1
Caption: Supplementary Data 1 to 7
Genes (29): SLC25A45, WIPF2, SLC34A3, CLPX, NPHS1, RNF186, SCYL1, LCN8, ALDOB, LRP2, MITF, OBSCN, RBM47, SLC5A3, SLC22A7, CCNP, RYR1, VPS9D1, PKD2, RPL3L, CUBN, SLC47A2, SLC7A9, FNIP1, SLC22A2, ABCC10, PKHD1, SLC47A1, SLC6A19

Column: 41467_2023_36864_MOESM3_ESM.xlsx-Supplementary_Data_1b-Unnamed_1
Caption: Supplementary Data 1 to 7
Genes (26): EPB41L5, SH2B3, ERBB4, LRP2, SLC6A19, MITF, GGTLC1, SLC5A3, LCN8, ACAD10, CLDN10, CST3, ARHGEF16, PLG, PKHD1, THBD, GZF1, ELAPOR2, CST9, NFAT5, SLC34A3, ID1, SSTR4, CGNL1, CST9L, GATA5

Column: 41467_2023_36864_MOESM3_ESM.xlsx-Supplementary_Data_1c-Unnamed_1
Caption: Supplementary Data 1 to 7
Genes (5): COL4A3, COL4A4, CUBN, IGFLR1, NPHS1

Column: 41467_2023_36864_MOESM3_ESM.xlsx-Supplementary_Data_1d-Unnamed_1
Caption: Supplementary Data 1 to 7
Genes (36): PTK7, POLR3C, CD248, PDZK1, SF1, COL4A4, SLC22A12, HSD3B1, PYGM, MAP3K11, ZNF518B, AHNAK, CAPN1, LTBP3, STX5, NDUFV1, SYT7, ALDH16A1, LRP2, SLC2A9, UBXN1, GRK2, TMEM174, DPP3, SLC22A11, SIPA1, WDR1, PRPSAP1, CLNK, NFAT5, KCNK7, ABCG2, DRD5, RASGRP2, B3GAT3, EHBP1L1

Column: 41467_2023_36864_MOESM3_ESM.xlsx-Supplementary_Data_2-Supplementary_Data_2_Additional_evidence_for_gene_associated_with_kidney_function
Caption: Supplementary Data 1 to 7
Genes (32): VPS9D1, NPHS1, EPB41L5, SLC5A3, CLPX, NRG4, ACSM2A, PKD2, RNF186, CGNL1, LCN8, CLDN10, SLC34A1, LRP2, CCNP, RBM47, SLC7A9, SLC6A19, MITF, CUBN, SLC34A3, ARHGEF16, NFAT5, PKHD1, SLC22A2, FNIP1, ERBB4, HNF4A, GATA5, G6PC1, ALDOB, SLC12A1

Column: 41467_2023_36864_MOESM3_ESM.xlsx-Supplementary_Data_3a-Unnamed_2
Caption: Supplementary Data 1 to 7
Genes (40): CST9L, PACC1, COL4A4, LRP2, ABCG2, SLC6A19, INSRR, SLC47A1, PDZK1, HNF4A, OBSCN, SLC2A9, ACSM2A, SLC5A3, SLC34A1, CLDN10, SLC7A9, MITF, NRG4, ATP7B, PKHD1, SLC22A2, SLC22A7, SLC22A12, SH2B3, CST3, ALDOB, RORC, ALDH1L1, PRPSAP1, SLC25A45, ARG1, NPC1, SLC12A1, SLC34A3, COL4A3, PLG, CUBN, PAAF1, PYGM

Column: 41467_2023_36864_MOESM3_ESM.xlsx-Supplementary_Data_3b-Unnamed_2
Caption: Supplementary Data 1 to 7
Genes (48): ABCG2, NRG4, ARHGEF16, CST9L, FNIP1, WDR1, SLC6A19, CYP24A1, SLC22A1, RBM47, SLC5A3, WIPF2, MITF, RASGRP2, SH2B3, SLC25A45, PKHD1, COL4A4, MSTN, SLC22A12, G6PC1, ALDH1L1, PRPSAP1, CLDN10, COL4A3, SLC12A1, PYGM, SLC22A2, SLC47A1, PDZK1, SLC7A9, INSRR, XDH, SLC2A9, FBXW8, MAP3K11, LRP2, CST3, ARG1, TFCP2L1, SLC34A1, CUBN, SLC34A3, CLPX, SLC22A7, ALDOB, GRB7, CGNL1

Column: 41467_2023_36864_MOESM3_ESM.xlsx-Supplementary_Data_4-Unnamed_2
Caption: Supplementary Data 1 to 7
Genes (57): SH2B3, CUBN, CGNL1, CLPX, ALDH1L1, LRP2, SLC12A1, SLC6A19, ATP7B, PDZK1, PACC1, SLC5A3, ABCG2, TFCP2L1, MSTN, CST9L, SLC22A2, ALDOB, COL4A4, SLC22A12, ARHGEF16, INSRR, PAAF1, CST3, SLC34A1, G6PC1, OBSCN, CYP24A1, HNF4A, WIPF2, ARG1, MAP3K11, XDH, RBM47, PRPSAP1, MITF, PYGM, SLC47A1, CLDN10, SLC22A7, RORC, NPC1, SLC25A45, GRB7, SLC34A3, FBXW8, SLC22A1, ACSM2A, PKHD1, PLG, COL4A3, WDR1, SLC7A9, NRG4, RASGRP2, SLC2A9, FNIP1

Column: 41467_2023_36864_MOESM3_ESM.xlsx-Supplementary_Data_5-Unnamed_1
Caption: Supplementary Data 1 to 7
Genes (22): FNIP1, ALDH1L1, PYGM, ABCG2, SLC22A12, COL4A4, SLC22A2, PKD2, NPC1, SLC34A3, HNF4A, SLC5A3, COL4A3, CUBN, OBSCN, RASGRP2, RORC, SH2B3, PLG, G6PC1, PKHD1, RPL3L

Column: 41467_2023_Article_36864.nxml--Gene_symbol
Caption: deleterious by several in silico prediction tools including the CADD score (dmg_cadd). We identified 8**3**  Overview of gene-based test results for Urea, UACR, and UrateRBM47COL4A3TFCP2L1SLC12A1NRG4CUBNCOL4A4SLC22A12SLC2A9ABCG2PDZK1PYGMPRPSAP1MAP3K11XDHINSRRWDR1RORCPAAF1RASGRP2
Genes (19): GATA5, CCNP, SLC22A2, FNIP1, NFAT5, ERBB4, RBM47, EPB41L5, CLPX, RNF186, SLC5A3, ALDOB, NRG4, CGNL1, ACSM2A, MITF, LCN8, VPS9D1, ARHGEF16

Column: 41467_2023_Article_36864.nxml--Gene
Genes (20): SLC12A1, PDZK1, RASGRP2, COL4A3, CUBN, XDH, WDR1, COL4A4, RORC, ABCG2, PYGM, TFCP2L1, INSRR, PAAF1, MAP3K11, NRG4, RBM47, SLC22A12, PRPSAP1, SLC2A9
